Paper: PMC6161783
Gene lists read by software from the paper's tables and supplementary files (Rummagene). Names were converted to human gene symbols, whatever the organism studied; row order is not kept.

Column: oncotarget-09-33348.nxml--Marker_Cluster_1
Caption: own unique subtype. To perform this, we identified differentially expressed genes (ANOVA, FDR < 0.0**1**)  Top 20 identified genes for each Marker Cluster identified across HER2+, Luminal A/B and TNBC subtypesERBB2CEACAM5CEACAM6ABCC11NXPH1ABCC12GRB7PNMTMUCL1LRRC26UGT2B11PP14571DSCAM-AS1
Genes (19): ABCC8, AR, ARG2, BCAS1, BPIFB2, CA12, CYP4B1, DHRS2, F7, FOXA1, GATA3, HMGCS2, LRRC31, MLPH, PIP, SCGB2A2, SYTL5, TMC5, TTC6

Column: oncotarget-09-33348.nxml--Marker_Cluster_2
Genes (19): A2ML1, ART3, CA9, CT83, FABP7, FDCSP, GABBR2, GABRP, HORMAD1, KRT16, MSLN, NKX1-2, PPP1R14C, PRAME, ROPN1, SBSN, SOX10, VGLL1, ZIC1

Column: oncotarget-09-33348.nxml--Marker_Cluster_3
Genes (20): AFF3, AGR3, CCDC170, CHAD, CLSTN2, CPB1, CST9, DNALI1, ESR1, GFRA1, GRIK3, GRPR, KCNJ3, NAT1, NEK10, PGLYRP2, PGR, SERPINA6, SYT9, WNK4

Column: oncotarget-09-33348.nxml--Marker_Cluster_4
Genes (11): ABCC11, ABCC12, CEACAM5, CEACAM6, ERBB2, GRB7, LRRC26, MUCL1, NXPH1, PNMT, UGT2B11
